Paper: PMC9977500
Gene lists read by software from the paper's tables and supplementary files (Rummagene). Names were converted to human gene symbols, whatever the organism studied; row order is not kept.

Column: jciinsight-8-164793-s098.xlsx-Supplemental_Table_3-Unnamed_2
Caption: Supplemental table 3
Genes (54): ABCC6, ACAN, ANKRD24, APOB, ASIC5, ATP13A4, ATP8B1, C7, CAPS, CD36, CLEC4G, COL9A1, CREBBP, CROCC, DCAF8L2, DNAH11, DNAH9, EML6, ERGIC2, ERVMER34-1, FAM187B, FAM91A1, FAT3, GGNBP2, GLIPR1L2, HFM1, HS6ST3, ICE1, INO80D, INSR, ITIH5, KRT6A, LALBA, LMLN, LRP2, LRRIQ1, MCIDAS, MEGF10, MTCH2, PIEZO2, PLEKHH3, RUNDC3B, SBSPON, SERPINB10, SLC4A7, SNX33, SOCS5, SPAST, TRIM22, TRRAP, TTN, WDFY4, ZFYVE9, ZNF226
